Paper: PMC9371970 (part 2 of 3)
Gene lists read by software from the paper's tables and supplementary files (Rummagene). Names were converted to human gene symbols, whatever the organism studied; row order is not kept.

Column: 41587_2022_1302_MOESM10_ESM.xlsx-T-test_Cancer_vs_Normal-Genes
Caption: perimeter and EpCAM intensity. d, Proteome correlations of replicates from normal-appearing (normal, n = **6**)  Proteins differentially regulated between acinic cell carcinoma and normal acinar cells. A two-sided t-test was performed with a permutation-based FDR < 0.05
Genes (1695): TBC1D24, HSPA2, UFL1, SIAE, H1-0, DMD, USP5, AP1M2, AP2S1, RABAC1, GRB2, UQCRB, DLG3, PKP3, GNAS, TXNRD1, HBD, KRT7, NONO, KCTD14, FN3K, NAGA, ESYT1, UBTF, ERO1A, CGNL1, RPL31, SFXN1, ITGB1, PDHX, CNN1, HP1BP3, PSMD14, CMPK2, RPS6, MAPK1, PGM2, UGDH, RPL21, HSPB1, H1-10, KATNAL2, CCDC6, NME1, PLIN3, UBA52, CCAR1, PPCS, GBF1, TXN2, ACAA2, DEK, APRT, SRI, DPT, PFN1, MRPL12, TPD52, TUFM, OTUB1, ACAD9, GLOD4, PRKDC, SH3GLB1, EPRS1, NDUFV1, SPCS2, ELOB, PSMC1, NDUFB11, SVIL, HSP90AA1, TRIM25, PSMB5, PDLIM7, CCT3, AKR1A1, STAT1, NDUFB4, TAX1BP3, RPS23, GLG1, EFTUD2, ACSL1, CARHSP1, RPL38, RGN, MYH10, ATP6V0D1, ABCF1, HNRNPK, DYNC1I2, IARS1, DPYS, HSPA9, HNRNPDL, CLTC, OSMR, CLPP, PRPF8, DOP1B, S100A11, U2SURP, CSRP1, IMPA1, ITPA, HMGN4, ITIH2, APPL1, SF3A1, RPL13, LMO7, RDH14, CNPY2, THRAP3, PCCA, AKR7A2, RPS25, SF3B6, LSM6, MYRIP, RAB8A, PSMB3, EZR, EIF4G1, CAPZA2, VAMP8, DPP3, SH3BGRL, MESD, CCT6A, ST3GAL1, ATL3, COX7A2, IDH3B, CCDC47, PSMD1, TMED9, NFIX, ATP5ME, TMED4, LGALS3BP, MLKL, FBL, GSTO1, CPD, RPL15, RPA2, ARFGEF3, ALAD, CALD1, SOD1, ACTN1, VCL, MMUT, FKBP11, NDUFS1, TPM4, RPN1, SNRNP200, ACADSB, AGFG1, EIF2A, CTPS1, STATH, GPD2, SEC23IP, HNRNPAB, NAGLU, RPL18, SNRPB2, LAP3, TSN, TTN, HEXB, SORBS1, TLN2, PGM1, DES, CCT4, PKM, GPX4, PGD, MAOB, HGS, CD9, ANXA7, MPI, AP3B1, HSD17B10, RUVBL2, RAB3D, PGRMC2, MSI2, UBAP2L, MMGT1, SF3B1, CRIP2, MVP, CLCN7, SMARCC2, CKAP4, PMPCB, PPP1R7, PCBD1, KHSRP, KIAA1217, ABHD14B, PLCB4, SGSM3, DSP, TRIM72, AZGP1, CA1, TUBB, ETHE1, HYI, ELOC, PPA2, NANS, DYNLL2, CNDP2, SUCLG2, YKT6, GPD1, PSMA2, GDI1, LAMA4, ATP5PO, ATP5F1D, MOGS, PDIA6, COX6C, NDUFS6, EPB41L1, ABCE1, SNRNP70, PSMC4, TBC1D15, PSPC1, WDR13, PRB4, SUGT1, PSMD6, MGP, NSFL1C, DDX17, COL4A2, SRRM1, SAR1A, GOLM2, TMED10, VAPA, KRT14, MAN1A1, ABHD10, S100A10, ELAPOR1, CKB, RBX1, ATP1B1, PITRM1, NME3, BKGD, RPL3, KRTCAP2, CANX, HDDC3, PPP1R1B, NDUFB10, RPL35, HSD17B8, CRYL1, OSBP, ACADS, ALDOC, AIFM1, CPNE3, MTCH1, PAFAH1B1, RDX, RPSA, RAB14, DPP7, VAMP2, AP1G1, PSMD12, TOP1, NUDC, SRPRB, SUCLA2, LANCL1, EDF1, PRPS2, GOSR2, TALDO1, RPL10A, SF3A3, HMGA1, EEFSEC, RPLP2, LRRC47, COL3A1, ARL6IP5, NMT1, FASN, ZNF207, DBI, SF3B3, AGFG2, DNPEP, GLRX, SSR4, DYNC1LI1, CNOT12, TM9SF3, MYH14, ANXA1, PRB1, NDUFS7, COL1A1, RPA1, TMCO1, HIP1R, RAB10, RANBP2, YWHAZ, NDUFV2, PSMD2, ALB, CAPN1, EIF5A, RPL7, NACA, HNRNPUL1, PEBP1, G3BP1, MCEE, EIF3A, ADAR, TMSB4X, RPL37, LRRFIP1, HADHB, ALDH2, SEC16A, RAB7A, VCP, SOD2, FAU, EIF3K, STX5, RPL23, GOLGA4, SNX2, MATN2, MRPS34, LARS1, SYNCRIP, DGLUCY, HMGCL, DBNL, COPA, MPST, TRIP11, ESD, ATP6V1A, PSMA4, TPD52L1, PLG, EPS15, TPM1, TCP1, AGL, GALNT6, CAND1, DCTN4, LYPLA2, DCD, CPNE1, RPL32, ETFB, PNN, DHX15, STT3A, TACC2, MYDGF, HBB, NDUFS8, TFG, CYC1, SEPTIN7, H4C1, NARS1, VDAC3, RBM46, RAB21, COL4A1, SERBP1, RALY, MSN, SCYL1, STXBP3, ACAT1, ASNS, GSTZ1, DEPTOR, YWHAE, RPS17, KRT8, YARS1, GAPDH, GFUS, PTGR3, RBBP4, GC, TMEM263, PYGL, FHL3, CDK5RAP3, ACTR2, COQ8A, H1-4, PRRC1, PSMD8, FAM3D, PLD3, PDHB, SLTM, S100A1, GLO1, ERH, FAM114A1, HSP90AB1, CRYAB, PDLIM2, MYL6, ATP6V1B2, PPT1, LYPLAL1, TTR, GAMT, UBA1, RCC1, SORD, CLYBL, RPS15A, EIF3G, CYB5R3, MYO1B, GNL3, HEBP2, PALMD, SH3BGRL3, HINT2, KRT5, COPB2, FUS, RPL27, SNAP23, RPL6, ACOT9, EIF4A1, SPTAN1, DPYSL3, CAPZA1, PYGM, SBDS, ADAMTS10, PDXK, FGB, ERLIN2, RPL23A, LUM, HM13, CROCC, RBM39, CTNNB1, REXO2, BLVRA, SEC24B, SRSF7, NAXD, DDX6, DDAH2, GNG12, AP1B1, MAVS, PPM1A, SLC25A5, DNASE1, EIF4A3, ARPC1A, PLEKHA7, CD44, SHTN1, SNRPE, PPA1, LMCD1, PBXIP1, TPD52L2, LAMTOR1, ARHGAP1, SLC25A3, ATP5F1B, DSC2, CSTB, GNAI3, NNT, MYL9, GOT2, RPL9, HNRNPD, SSB, TJP2, ADIRF, SNX5, AIP, PREP, PSMA1, SUCLG1, DHRS7, NUMA1, ZC3HAV1, SRP72, CAMK1D, CAPG, ETFDH, OAT, PDK3, CFB, RPL36, ARFGAP1, PYCR1, HDGFL2, MBOAT7, HTN3, BAG3, EPHX1, ADPRS, PSMB4, HSD17B12, ILK, PCCB, PDIA5, TUBA4A, TIMCC, EMD, CDC37, COPB1, SUPT16H, NDUFB7, HDHD3, CLTA, ATP6V1G1, SEC31A, PARK7, DCXR, COL15A1, KPNB1, RBM47, RPL28, OGDH, PDIA4, VAPB, SARNP, NDUFA7, RBM14, HNRNPA0, VPS35, SEC61G, MAP2K2, RAB1B, SERPINA1, LHPP, NDUFS5, RPS16, SEC62, PLEC, CYB5R1, PIP4K2C, GMPPB, RPL29, RPS27, PTGFRN, OXR1, LMAN1, HAGH, DOT1L, CIRBP, PRH1, EIF4A2, EIF3J, FKBP4, GSTM3, RAB18, MCCC2, TNPO1, RPS13, NDUFS4, APEH, FTH1, NAE1, IMMT, FIS1, MAPK1IP1L, TF, EIF3F, MAPK13, MAL2, TLN1, SLC25A1, CTSB, MYO1C, AK4, TMEM43, RAB1A, H1-2, MAN2B1, TAGLN, ARPC1B, SRP54, LYZ, ARF6, ALDH1L1, ANK3, MDH1, MTAP, CORO1B, NAMPT, PGLS, ANXA2, RPS9, SERPINH1, THBS1, LAMB1, TNS1, DCAKD, SFN, CDC42, SMC1A, AUH, COX4I1, NAGK, DCTN2, VPS29, H6PD, RAD23B, BCAP31, SEC23B, PSMD9, MDH2, HNRNPH3, CTTN, GPD1L, VPS26A, EIF5B, PABPN1, ARPC2, LGALS1, S100A4, TMED3, SRRT, SEC61B, SOAT1, PRDX5, CHDH, HSPA8, H1-3, HNRNPL, AIMP2, DMBT1, STRAP, OCIAD1, PARP1, IPO5, CCT8, SNRPD2, PRKCSH, EXOSC3, ILF2, SGSH, NUDT4, UBA5, LDHAL6A, ASAH1, OXSR1, ACTR1A, VPS4B, SMU1, RPS27L, PHB1, HNRNPH1, EIF3M, CTBP1, GLB1, ECHS1, FLII, CYCS, THUMPD1, ERP44, RPL35A, CPT2, HDGF, PURA, PRPSAP1, RPRD1B, RPS19, CUTA, BANF1, FHL1, COPS5, EIF3E, PPP1R12A, CLIC6, SERPINB6, ZYX, NDUFB3, PSMA5, KRT9, MNS1, TM9SF2, LAMA5, NOP58, COL6A2, RPS4X, IDH1, SRP68, FTL, SUN2, RPL8, SEC24A, RUVBL1, MMAB, HADH, LUC7L3, NELFB, MYLK, CALML5, SHMT2, UPF1, ASPH, IQGAP1, YWHAG, ARCN1, CAPRIN1, ALDH7A1, BCKDHB, UGGT1, LEMD2, CAPZB, ACADVL, VIM, CLIC1, PRDX2, SERPINB1, ZG16B, CTSD, WBP2, LASP1, NOP10, ADRM1, PLCB1, PSMC6, STOM, RPS6KA1, YBX1, PRCP, MYH11, FARSB, ERMP1, TOMM70, EIF4H, EML2, EIF2B3, MYRF, NSUN2, PC, DSTN, OSTF1, SEPTIN9, DLST, ACSS3, PLP2, COPS6, DDOST, RPS7, COPE, HNRNPU, CFL1, ITGA6, GPT, RPS11, ACSS1, NAXE, STIM1, TMPO, RBMX, HNRNPA3, COPZ1, EIF4B, PSMD13, VPS4A, LAMTOR4, SEC61A1, GOSR1, SLC39A7, CPSF7, MYBBP1A, HMGN1, SLC9A1, ETF1, SYNGR2, GPS1, PIK3AP1, TRAPPC3, RO60, PCYOX1, TIMM44, TMEM115, RAB5C, EPS8L2, FAM20C, HSPA5, PGK1, DNAJC8, RALA, LDHB, ADSL, VWA1, PSMC2, CAT, HNRNPR, SLC25A4, LRPPRC, MYO5C, NIT1, BTF3, ATIC, EHD1, GGCT, CPSF6, PSMB2, KGD4, RPL7A, MBNL1, ACTR3, NDUFB8, HNRNPC, PML, BUB3, TRIM28, GALE, TST, ZNF462, ORM1, FGA, TMEM63A, HINT1, MECP2, CTSZ, EIF6, ARF5, RER1, FBP1, EIF2AK2, ERGIC1, TWF2, LRRC59, LAMP2, AHCYL1, GSR, API5, ECH1, DPM1, AP1S1, TARS1, FARSA, NOSTRIN, CA2, PSMD3, TBCA, LYPLA1, SAFB, MLEC, CAVIN1, HPX, PDCD4, NR4A3, RBM8A, CACNG6, KRT1, ILF3, ISCA2, UQCRQ, SQSTM1, S100A6, CALR, FDPS, SLC39A11, LXN, PTER, LAMA2, DIABLO, RPL27A, SLC25A24, SH3BGRL2, SACM1L, UROD, SF3B2, RBBP9, BPNT2, SPTA1, NDUFA9, GSN, ANXA4, ANXA5, ARHGDIA, CARS1, MACF1, SPR, EI24, LRP2, KRT13, UFM1, RPL24, EMC1, CRYZ, MTPN, SRM, TUBB6, HUWE1, KHDRBS1, GLA, GGH, ACO2, RSL1D1, COMT, TFAM, RPL12, PFN2, UNC45A, PON2, DNAJB11, PITPNB, NQO2, ERP29, VAT1, ACADM, FUBP1, FLNC, SERPINC1, HSPA12A, BAX, PTGR1, DBT, GLTP, PDIA3, TAGLN2, SSBP1, PRB2, TESC, ATP6V1E1, NID2, TUBB2A, PSAT1, IMPDH2, OXCT1, SRRM2, ACO1, MACROH2A2, COL6A1, NEBL, MTHFD1, NID1, PRDX1, ACTL6A, NDUFB5, VARS1, EEF1G, ACAA1, PSMC3, IDH2, DHRS2, YWHAH, TOMM20, HID1, NIBAN1, DDI2, DSG2, HIBCH, EIF3B, RASAL1, SLC12A2, CRAT, GCDH, WDR1, UFC1, TJP1, SLIRP, RPL34, TSLIG3B, STOML2, PDLIM5, QTRT1, KRT10, MACROH2A1, MX1, SCRN2, BPIFA2, LAMC1, PFDN2, APEX1, ACLY, CBX3, ATP1A1, ENO1, FBN1, DDX1, UBE2L3, B2M, SNRPF, DLAT, SYNE2, BLVRB, SNX1, ALDH1A1, BCKDHA, SNTB1, NIT2, MAP2, RPS12, FKBP3, KARS1, MTCH2, CS, LAMTOR3, NIPSNAP2, TSLIG3A, PRPF19, UTRN, HDDC2, HLA-DRA, DNAJC1, GSTP1, CCT2, EEF1B2, LMAN2, SLC38A10, SCAMP3, RPS20, SURF4, PACSIN2, GYG1, LMNA, HSP90B1, NDUFA12, NDUFS2, GAA, SNRPA1, ALYREF, SP100, EIF2B4, VTA1, SAMHD1, BSPRY, DDAH1, KTN1, BDH2, GOLGB1, CA6, EPHX2, MTDH, NUTF2, RACK1, PSMB6, PDCD6, RPS5, SLC25A6, LTF, HTN1, SSR1, DNAJB1, SNRPD3, OPA1, PHGDH, SAMM50, H2AC21, RPL37A, AK1, ATP5MG, S100A9, TMEM33, PYM1, TM7SF2, RPL5, RTCB, KRT23, ANXA3, MAT2B, GMDS, PGRMC1, PSMB1, GSTK1, DNPH1, DDB1, NFS1, TSC22D4, AHSG, RPS14, HCFC1, GALK1, TXNDC5, RPL11, ISOC1, EHD2, RAN, FLNB, ALDH6A1, NOP56, HNRNPA2B1, SRC, PCBP1, SLC25A12, ITGB4, CTNND1, PFKM, EHD4, GALNT3, SPATS2L, TWF1, TMED2, TRA2A, FAM3C, SEC13, GTF2I, TYMP, MAP4, SF1, ARHGDIB, DRG1, PLLP, SLC25A11, PTBP1, SELENBP1, ELAVL1, RPS18, PDAP1, HK1, RPS3, QDPR, DPM3, PYGB, TXN, SMC3, GOLGA2, PRDX6, PMM2, XRCC6, CNP, UQCRC1, HNRNPF, VDAC2, LPP, SLC25A10, ACSF3, COX5B, TRAP1, C3, FDXR, AP2B1, PABPC1, ACP3, AK3, PPP3CA, NDUFA13, PSME1, AOC3, RPL18A, SARDH, ALDH9A1, CISD1, HEXA, EIF2S2, TMOD3, SRPRA, P4HB, GSS, GSTM1, HADHA, NRBP1, TRAM1, SNRPD1, RPN2, ALDH1L2, JUP, PSMD11, XRCC5, NUCLEOLIN, CMAS, RAB25, TPT1, MIA3, TMEM214, MAOA, SEC22B, PAFAH1B3, ATP5F1C, FLNA, GRHPR, AP3D1, TPR, APMAP, MYH9, MZB1, FUBP3, MCCC1, KRT17, QSOX1, SRSF3, SRSF5, TES, PRDX4, ASB9, APOO, TAF15, ECHDC1, INPP5D, CAPN2, UAP1, PRKAR1A, HSPD1, MAP7, RRBP1, COL1A2, AHNAK, AIMP1, TXNDC17, PSMD10, NUP155, CALU, ACAD8, GUSB, SPCS1, CAPNS1, ARL1, SKP1, EPB41L2, SQOR, SRP19, RNH1, EIF2B5, ISOC2, SCAMP2, RBM3, NSF, ETFA, CLU, PEPD, H2BC11, RARS1, NT5DC3, KRT19, BCAT2, BHLHA15, CCDC124, AOX1, COPS4, ACBD3, NAP1L4, DCTN1, NUDT21, SDHA, NDUFA5, SEC24D, GALM, FAM107B, CDH1, MATR3, CD63, NIBAN2, LAMA1, PSMD5, H1-5, LDHD, COQ9, BCKDK, YWHAB, RPL22, PRKAR2A, GOLPH3, IDH3A, ACTN4, KHDRBS3, MAPRE2, FN1, UCHL3, LIMA1, ATP5PD, SPTBN2, ATP5IF1, ARSA, ALG5, EEF2, NELFA, LAMB2, RDH11, HARS1, AGA, RPS8, PRB3, RNF121, KRT2, APOA1, PRMT5, IARS2, RPL4, GANAB, HTRA2, RPS28, PUF60, STAT3, C1QBP, CLIP1, SSR3, PEF1, SPCS3, GLRX3, PGM3, MT-ATP6, PRMT1, USO1, STX12, GPI, FKBP2, ALDH18A1, AHCY, PADI2, PSMA6, PFKL, PPIA, MANSC1, NPM1, PHB2, PRELP, SNU13, NIF3L1, TECR, CNN3, SRSF1, PSMB9, TXNDC12, PYCR2, AQP5, MGST2, NT5C2, DLD, NCLN, DCPS, PSME3, FABP5, UBE2M, AK2, ATP5F1A, PAICS, MYG1, SMR3B, SEC63, STT3B, EPPK1, VDAC1, DKC1, BCLAF1, SLC35B2, GORASP2, AARS1, FGG, EWSR1, ANP32A, PPP1CB, SCAMP1, PSMC5, DAP, MARCKS, PDHA1, RPL19, MIF, U2AF2, CCT7, LGALS3, TBL2, CAP1, TOM1, PPME1, TPP1, GADD45GIP1, TOLLIP, SRP14, G6PD, NDUFB9, IQGAP2, RANGAP1, GPHN, SCFD1, CLIC4, EEF1D, NDRG2, CST3, SYPL1, EIF3H, LSM2, GMPPA, FUT8, TXNL1, COPS7A, NPEPL1, RPS15, RPS2, SERPINA3, NDUFA2, HYOU1, SYTL1, TMX1, ABHD11, MCTS1, MARCKSL1, TUBA8, PPP2R1A, PSMD7, AGRN, PAFAH1B2, EEA1, ATP5PF, PSMA7, EIF5, FAM120A, ATP5PB, COG2, HP, CORO1C, GNG7, PITPNA, RPS24, PDCD6IP, DENR, DCTN3, PPP6R2, PMPCA, RPLP1, SDHB, MT-CO2, CCAR2, SYNM, USP14, PSMD4, ZC3H15, QTGAL, GOLGA3, GATD3, AFG3L2, DECR1, COPS3, TBC1D4, GCN1, COX6B1, SEC24C, SNAPIN, FAHD1, TSTD1, PCMT1, ALDOA, TGFBI, CMPK1, DYNC1H1, PSMB7, PLPBP, LMNB2, RCN1, IST1, STIP1, UQCRC2, PKP2, TINAGL1, TMT1A, ASS1, PHPT1, STEAP3, PARVA, SFPQ, PPIB, COL6A3, TMEM109, ARFGEF2, BPIFB1, CHTOP, SSH3, DPP4, CBR3, NUCB1, NDRG1, EIF2S1, STK39, PPP3R1, SYNE1, EPB41, LCP1, COG5, NDUFS3, DNM1L, LRBA, CSE1L, SCPEP1, EML4, YBX3, DNAJB2, MAT2A, COXFA4, XRN2, RPS3A, SARS2, RPL14, METAP2, AMACR, SUB1, RNPEP, TKT, NUP35, ANP32B, DAD1, ECHDC3, RANBP1, NDUFA6, ACOT13, AMY1A, EIF4E, TOR1AIP1, LONP1, ECI2, RTN4, DARS1, ECHDC2, RHOA, EIF3D, CKMT2, LDHA, GNG5, HNRNPM, PDLIM1, PTMA, DHX9, TRA2B, PRDX3, CLTB, BIN1, CCT5, MYOF, KRT18, LAMP1, AKR1B1, ALG2, HNRNPH2, MAP1B, STX7, SLC27A1, RSU1, PDXDC1, ACP1, CPQ, PABPC4, COX5A, PCNA, ADH5, HLA-B, SRSF6, YIPF6, UGP2, NIPSNAP3A, TUBB3, ARFGAP3, EIF3I, VPS26B, STARD10, ARPC3, LETM1, ANXA6, HIBADH, SND1, TMEM245, CLINT1, AP2A2, ATP2A3, OLA1, UBA3, BDH1, ARFIP1, SPTBN1, DDRGK1, CTNNA1, ATP13A1, GLIPR2, SORBS2, SNX3, GUK1, LTA4H, HEBP1, PIP, RAB5B, HSPG2, TPI1, BPNT1, EIF4EBP1, HNMT, COPG1, GSTM2, PAPSS1, PIN1, CBR1, HDLBP, NDUFA10, COG6, SCO1, IVD, PSME2, RPL30, ATP9A, ADK, COL18A1, DDX5, ANXA11, A2M, GFPT1, SCARB2, SART3, CAST, PSMA3, HSPA4, TM9SF4, GPX1, CHCHD3, NHERF1, RBP1, GOT1, DYNC1LI2, ALDH1B1, KIF5B, TACSTD2, LARP1, CST5, DIP2B, BLOC1S2, MAPRE1, RCC2, PTBP3, WARS1, LMNB1, HSD17B4, DPYSL2, PA2G4, SNRPA, PCBP2, SEPHS1, SHMT1, WDR11, RAB5A, NUP93, XPO1, RPS21, PIGR, GDI2, MAGT1, YWHAQ, NAPRT, GET3, EIF3L, ATP2A2, COASY, IBA57, PCK2, RTRAF, CD74, ALDH3A2, ARF4, FABP4, REEP5, VTI1B, LPO, NIPSNAP1, RPL26, DDX46, TMEM205, RBMXL1, NAPA, ACTR1B, C4A, FH

Column: 41587_2022_1302_MOESM10_ESM.xlsx-T-test_Cancer_vs_Normal-ENSG
Genes (1643): HNRNPA3, NDUFV3, GLTP, RAB10, TSN, PSMB5, HDDC2, TXNRD1, GYG1, RPL4, WDR13, EIF2AK2, MX1, MBNL2, ACADSB, CRAT, IBA57, CDC42, DCTN1, PABPC1, SARDH, EPB41L2, HDHD3, HEBP1, UQCRC1, RSU1, UGP2, SRSF6, SH3GLB1, BPNT2, ENO1, MTDH, UQCRB, DDX17, SF3B1, PYCR1, AGRN, GSTM3, HTRA2, HTN1, THBS1, G6PD, CKB, HNRNPU, HDLBP, DPM3, OXR1, ARPC1B, PRMT1, TMEM245, PAICS, RBX1, RANGAP1, RBBP4, PTGR1, PDIA5, GOSR1, COPG1, NUCB2, LAMA2, MYO1B, ESD, NPM1, PRDX6, EWSR1, JPT2, SVIL, PDXK, SLTM, MYRF, RUVBL2, HNRNPDL, CGNL1, PPP1CB, SEC16A, RNF121, SNRPA, SEC13, EHD2, EXOSC3, RAB1A, STT3A, SNTB1, MAOB, TPM2, GOLGA4, ARL6IP5, LMCD1, OSTF1, NAXE, ACADVL, ORM1, NOP10, GADD45GIP1, SRRM1, TRA2B, TXNL1, MTPN, IPO5, SUB1, PITPNA, PITRM1, ARFGEF2, TMT1A, CACNG6, PCCB, HNRNPM, ATP6V0D1, NDUFS3, MTHFD1, NDUFB9, LRPPRC, PSMA7, SEC11C, OSMR, TMEM115, CAVIN1, XRCC5, S100A4, MCCC2, STOM, BCAT2, LAMA1, HSD17B10, RBM3, GLG1, PHPT1, HMGN1, CNN3, LXN, LAMTOR1, TLN2, SUPT16H, RPL18, ARHGAP1, SEC62, MYLK, RPL13A, RPS11, CTPS1, DSG2, NAE1, S100A6, NID1, HNRNPH3, ITIH2, VAMP8, SMR3B, VAPB, HSPA4, CS, DYNC1I2, VPS35, SHTN1, NT5DC3, GSTM1, CA2, EIF3M, COL3A1, GOLGB1, UGDH, LONP1, CLIC4, TOMM70, GSTK1, CNDP2, ECI1, HSPA6, RALY, BAG3, COX6C, ERLIN2, HIBCH, POLDIP3, HEXA, RPS16, CTBP1, YWHAQ, CCDC124, NDRG1, STRAP, IQGAP2, RAB18, RPS4X, NAGK, NDUFS1, DRG1, DDI2, H2AC21, ADH5, PCBD1, GCN1, DECR1, TFAM, ARFGEF3, NDUFA2, RARS1, GLIPR2, SARS1, NSFL1C, COL1A2, SNX3, SEC31A, PDCD6IP, SLC25A12, HDGFL2, NDUFB10, MAPK13, FTH1, PSPC1, SUCLG2, RPS7, MYDGF, RPS28, NR4A3, RAD23B, S100A9, CD9, BLVRA, FLNA, WBP2, TMEM43, EML2, HNRNPR, RAB8A, SERPINA1, NRBP1, GAA, DYNLL2, COX5A, EEF1B2, CALML5, MCEE, EPRS1, ATP6V1B2, COPZ1, PSMD6, APOA1, FOLH1, ZC3HAV1, SNRPB2, BIN1, GDI2, MOGS, NELFB, MYL6, KRT18, COPE, SERPINC1, RBM46, SNRPD3, ERP44, GSS, ARCN1, CANX, TKT, PFKM, ATP1A1, SEC61A1, SDHA, SLC25A1, UGGT1, BTF3, SNRNP200, EIF3H, PSMB7, ACTR1A, SRP19, NMT1, CLTC, MAP7, ABHD14B, EPS15, DNAJC1, DDRGK1, SYTL1, EIF4A1, HSPD1, RBP1, STK39, MTCH2, DIP2B, PSME2, VIM, NAPA, TSC22D4, SUCLG1, TALDO1, GOLGA2, HSD17B12, PGRMC2, CTSZ, PRCP, ISCA2, RGN, HSP90AB1, YIPF6, PLLP, PKM, PSMB2, PPIB, TMED10, NUCB1, ASPH, BDH2, MMGT1, ARF4, COXFA4, NIT1, NNT, LCP1, ACAD8, MMUT, TMED9, PA2G4, CLIC6, RPL3, SNAP23, SYNGR2, SLC38A10, AKR1A1, ALDH1B1, RPL37A, PEF1, STIM1, RANBP2, RPS12, FLII, LARS1, VPS26A, EEF2, RAB21, RPL10A, SF3A1, COPS4, COQ8A, AGFG2, RPS5, FKBP4, RPS8, GLO1, TACC2, COPB2, TARS1, S100A10, CAPNS1, TBCA, ZG16B, TOR1AIP1, TOM1, TOLLIP, PSMD1, MYBBP1A, MDH2, TGFBI, PPP3CA, SART3, ATP6V1G1, ANXA5, CLINT1, IDH2, ALDH3A2, PDIA3, DDX6, HMGN4, MYH10, HNRNPK, FAM3C, PSMD8, ELOB, PKP2, CHTOP, FTL, CA6, PFN1, SEC24C, ASAH1, RHOA, SMC1A, RPL38, ALYREF, VCL, RPL11, COMT, TIMCC, TM9SF3, VPS26B, NUMA1, CBR3, UBAP2L, PREP, COPS5, NUDT4, BLOC1S2, HNRNPC, RPL26, GOT1, AHNAK, CARHSP1, SF3B2, KRT9, TYMP, ITGA6, GNL3, GOLPH3, AGL, PCBP2, ITPA, RBMXL1, PON2, MAOA, RDH14, RPA1, TIMM44, EIF5, BPIFB1, CORO1C, DSTN, PYGL, ATP5PF, SF3B6, FKBP3, BPIFA2, BKGD, CCDC47, ANXA1, DPM1, CRYL1, UBTF, DDOST, ILF2, AIMP2, SRSF7, RBM47, MAVS, SH3BGRL3, RPS20, TUBB2A, REXO2, RPL23A, ACTL6A, ATL3, SGSM3, MZB1, TMOD3, LANCL1, PLEKHA7, ABHD10, SORD, NACA, RPL32, DHX15, ISOC2, NDUFS6, GALE, COPA, SERPINB1, MYOF, PSME3, PSMA6, PSMC3, TM7SF2, AIP, RPL19, H2BC11, EEF1G, AFG3L2, HSPA12A, VAPA, MYRIP, ACADM, PRELP, SF1, SAFB, PPP6R2, PDIA4, CCT2, PDHA1, SEC63, COX6B1, SUCLA2, TAX1BP3, LSM6, KRT14, FAM3D, CAPG, FGG, MTCH1, PLCB1, FDPS, HUWE1, MBNL1, TUBB6, NUDC, ALB, RDH11, PGD, NDUFA12, ZC3H15, CRIP2, GNAS, PGRMC1, TXN2, TMSB4X, TWF2, VTI1B, DNAJB2, CNN1, PDCD4, TTN, SNRPD1, YWHAH, TPI1, YWHAG, RBM14, NAGA, FIS1, NUCLEOLIN, CCDC6, NDUFS4, COPS3, MPI, GPD2, SNX1, EIF3D, HSD17B4, ERH, HNRNPF, RPS26, DDX46, PDCD6, GALK1, DNASE1, AHCYL1, EPB41, APEX1, PPP1R1B, TECR, SAMHD1, DES, GPI, LUM, NUDT21, APMAP, REEP5, GALNT6, ETFB, ST3GAL1, SEC23IP, UCHL3, CDK5RAP3, ALG2, CCT4, ALDH6A1, COL15A1, SIAE, ACOT9, SLC25A4, MNS1, CHCHD2, GUSB, PMPCB, RBM39, KRT1, NOSTRIN, PRPSAP1, PNN, SPCS1, MAN1A1, UROD, SNX2, STEAP3, SYNM, PRDX1, NIBAN1, MYO5C, NIPSNAP3A, METAP2, DPYSL3, DNAJB11, PDLIM7, RPL14, AHSG, STAT3, RPL7, CMAS, FAM120A, RPS2, CYCS, PSMD4, ANXA3, HMGA1, ARL1, SSR1, ADIRF, AP2B1, CLPP, SSR4, RPL23, COPB1, ACSL1, PSMC5, TSLIG3A, SEPHS1, PSMD14, AP3D1, HNRNPAB, SRI, LHPP, MLEC, ATP5F1C, HBD, ADK, DPT, PFKL, GET3, PPIA, HMGB1, RPLP0, PBXIP1, OTUB1, EMD, HAGH, GRB2, TES, PRDX3, RPL35, ANP32A, ASS1, GLOD4, PPA2, NDUFB3, HSPA5, MAPRE1, ILK, TOMM20, ACTR3, ATP6V1A, RNPEP, EIF2S1, PDIA6, ANXA11, SEC24B, LAMP1, COPS7A, PSME1, ZYX, DLD, MAP2, PSMC6, UFM1, SERPINB6, ECH1, XRCC6, PRPS2, AK2, EIF3E, OGDH, RDX, MYG1, RASAL1, NAGLU, FHL3, SPTBN1, EIF2B5, SELENBP1, GPT, PURA, DYNC1H1, PIN1, LPO, TRIM28, YKT6, COQ9, PPCS, FH, LAMP2, NIBAN2, TOP1, NDUFB7, FABP5, RAB5B, HP, MVP, SACM1L, SSH3, NIPSNAP1, STX7, SPTA1, SRPRB, COL6A1, PRB2, AP1M2, RPL27, TUFM, GOT2, PSMD13, TBC1D4, CDC37, LMNA, PPT1, EZR, PPP1R12A, UBE2L3, CIRBP, BHLHA15, NME1, S100A1, PRB4, PIGR, SYPL1, TM9SF4, NDUFV1, ACAA1, PARVA, RPS24, RABAC1, PSAT1, FN3K, GPX4, GPHN, SNRPD2, RBBP9, ALDOC, COX4I1, RPS10, ACP3, ACAA2, GORASP2, ILF3, CAT, EIF3G, RPL13, RPS19, SAR1A, CD74, MAPRE2, EIF2A, COL6A3, PRKAR2A, ETF1, PSMA5, CSRP1, ARFGAP1, ARPC3, KRT2, GPS1, CDH1, PML, MGP, LETM1, RPL8, PCBP1, GPD1, SPR, TMED3, CBX3, SRSF1, SND1, NID2, SRPRA, AMACR, EMC1, RPS21, LDHD, PGK1, UBA5, MYL9, HNMT, DBI, PRKDC, PHB2, HNRNPH1, DOP1B, IDH1, CMPK1, SAMM50, PRB3, PADI2, SH3BGRL, DCPS, CAPN2, PLCB4, NDRG2, IST1, SCYL1, H1-5, FAHD1, UPF1, PFN2, UQCRQ, ELOC, RPL36, EIF3J, AOC3, G3BP1, PEPD, IMMT, PSMD3, ACTN4, IMPDH2, BLVRB, AP2A2, TMED4, ACADS, CTSB, LRP2, PTPA, COX7A2, A2M, WDR11, TRIP11, NANS, SHMT2, ARHGDIA, FLNC, PHGDH, AP1G1, TMED2, CPT2, RAB14, OXSR1, DNAJB1, ZNF207, CALD1, EIF4B, AUH, SEC61B, ALDH18A1, ALDH1L2, TPM4, PAFAH1B2, RPS23, CPD, ZNF462, CPNE1, EEA1, TKFC, ESYT1, PIP, KTN1, BSPRY, ATP2A2, AP2S1, TXNDC17, SCRN2, JUP, CAP1, NAXD, UBA3, PRDX5, MIA3, TRAPPC3, FHL1, COL6A2, NHERF1, TINAGL1, ANXA7, TPT1, SLC27A1, VPS29, COASY, TNPO1, UFL1, PLD3, SCPEP1, LRBA, TMEM214, FN1, HEXB, RER1, SLC39A11, OPA1, EHD4, FARSA, TCP1, MAGT1, SQOR, MAP4, EIF3L, EML4, RAN, CRYAB, EIF4E, SEC24A, SLC25A5, ECHS1, LUC7L3, HNRNPUL1, QTRT1, STX5, MAT2B, DYNC1LI2, DDAH1, SUGT1, SRRT, YBX3, AZGP1, PMM2, FGA, SNRPF, CAND1, MARCKS, TMEM109, EIF2S3, COG6, TXN, GSTM2, LNPK, HNRNPA0, GARS1, ARFGAP3, HINT1, C1QBP, TRIM25, DDX1, NOP56, FAM107B, MESD, RPA2, TUBA8, SNRPG, HEBP2, RTCB, FKBP11, CNOT12, GMDS, RUVBL1, TPP1, ACTR2, MAT2A, COL18A1, CROCC, STXBP3, TTR, RPS13, GC, KRTCAP2, CNP, PC, DENR, WDR1, GMPPB, ALDH9A1, LMNB2, MLKL, LPP, ATP2A3, PGM1, MMAB, GPD1L, PTBP1, SLC25A11, LDHAL6A, ELAVL1, PCCA, FLNB, MRPL12, PARK7, LMNB1, PSMD12, TXNDC5, WARS1, NOP58, LTA4H, C3, GOLM2, SHMT1, PSMC1, HIP1R, VPS4B, CTTN, EIF2B3, ACSS1, LRRC47, TMCO1, ACO2, FUT8, PCK2, VCP, DCXR, EIF4G1, ANK3, SF3B3, RSL1D1, YBX1, GSTZ1, CA1, CPSF6, PRRC1, UQCRC2, GLA, RPLP1, DPYSL2, PTGR3, CCT7, EPS8L2, EPPK1, CST5, ATP6V1E1, DPP7, AK4, VDAC2, SNRPE, UTRN, LMO7, ATP5ME, ADSL, GNAI3, GAPDH, ACBD3, STAT1, DAP, KRT8, MECP2, ARF6, ADAMTS10, TAGLN2, FAM114A1, NIPSNAP2, KRT5, STT3B, FKBP2, FARSB, PGLS, STATH, SERPINH1, ATP5IF1, RPL35A, RCC1, ACSF3, LEMD2, ERGIC1, GLRX3, EIF6, PSMB6, RAB25, PYM1, NONO, KRT19, PSMD7, GGH, LGALS1, HSPA8, CAPRIN1, C11orf58, PRMT5, RPS27L, NDUFS7, RPS6, APOO, SNX5, NDUFS8, CKMT2, PSMC2, ACP1, PSMD11, CPQ, GANAB, PRKCSH, GPX1, ADRM1, TPR, SOAT1, ALDH1A1, FBN1, PLPBP, STIP1, CLIP1, BUB3, QARS1, MACROH2A1, DCTN3, ATP5F1A, RTN4, ALDOA, UBE2M, GALM, PLIN3, NCLN, FGB, USP5, PGM2, YARS1, DNM1L, PFDN2, CD44, HP1BP3, NELFA, PSMA1, ACAT1, RANBP1, TF, VDAC3, QSOX1, BAX, ANXA6, PALMD, PTGFRN, HNRNPD, CKAP4, NME3, NFIX, ARSA, OAT, GNG7, PAFAH1B3, RPL21, MACF1, EFTUD2, GAMT, SPTAN1, SGSH, SFN, FUS, PDLIM1, HMGCL, IMPA1, SEC24D, TRA2A, PDLIM5, CCT8, H1-4, AIMP1, ACOT13, SRSF5, ETFDH, RPLP2, ASB9, KRT17, MGST2, SEPTIN2, EI24, APRT, AQP5, EEF1A1, PABPC4, MARS1, FASN, DLST, DCAKD, GNG5, PLG, EIF3K, U2SURP, KARS1, ALDH7A1, MAP1B, TXNDC12, BANF1, SRM, GFPT1, H1-10, TBL2, CLCN7, CORO1B, RPL27A, ANP32B, EIF3B, MRPS34, DCTN2, NDUFA9, SLC9A1, CAPZA1, P4HB, TUBA4A, SMC3, LGALS3BP, NDUFB5, CMPK2, KIF5B, DMBT1, AHCY, PPM1A, CTNNB1, CARS1, DSP, SLC35B2, THUMPD1, KHSRP, CCT6A, DOT1L, PYGB, FABP4, SPATS2L, FAU, SPCS3, TST, HSP90AA1, TBC1D15, GBF1, RAB1B, AKR1B1, CHCHD3, LAMTOR3, USP14, KATNAL2, APEH, ACO1, AOX1, DLAT, SNRPA1, TSTD1, MTARC2, TPD52L2, NDUFS2, SLC25A6, MCCC1, NDUFA5, EDF1, ASNS, TSLIG3B, MYH9, PRKAR1A, CAMK1D, SAR1B, TACSTD2, ST13, PLEC, TPM1, PRPF19, MYO1C, NUTF2, ARPC1A, APPL1, MTARC1, ECHDC1, IQGAP1, DIABLO, TMPO, LGALS3, SLC25A3, PSMA4, CLTA, GCDH, SPTBN2, ANXA2, NIF3L1, RAB7A, HARS1, SSB, AK1, SNRNP70, LRRC59, CSE1L, PCMT1, LTF, PDHX, MSN, STX12, BPNT1, DSC2, YWHAB, TNS1, ARFIP1, HGS, HDDC3, MSI2, EIF4H, RPRD1B, MACROH2A2, HK1, VAT1, ABCE1, DMD, TMEM63A, UBE2N, EIF5A, TRAP1, MAPK1, SFXN1, HSPG2, CYB5R3, SEC23B, SELENOH, RPL34, U2AF2, SLC25A24, FDXR, RPSA, RPL29, CYC1, LAMB2, PDAP1, HSPA2, BCKDK, PTBP3, TMX1, STARD10, RAB5A, COL4A1, PCNA, LMAN1, API5, GRHPR, OCIAD1, ACTR1B, CAST, RO60, CSTB, MPST, PSMA3, SBDS, KRT13, NPEPPS, ALDH1L1, AP3B1, TFG, HSPA9, CALU, BCAP31, MCTS1, BCKDHB, PSMB4, SSR3, CFL1, SMU1, ABHD11, PSMD2, HNRNPA2B1, ATP13A1, HTN3, DEK, RPS14, LDHA, HADH, LAMTOR4, EPHX2, SMARCC2, HCFC1, LYZ, ATP1B1, RPL39, ACSS3, EIF3I, AP1S1, ATP5PD, LAMA5, DARS1, UFC1, RACK1, DEPTOR, EIF2S2, IARS2, TLN1, CD63, RALA, NAMPT, QDPR, LRRFIP1, LYPLA1, SEPTIN9, SCAMP2, RPL22, SYNCRIP, CENPV, RBMX, EEFSEC, HNRNPL, H1-2, LIMA1, CCT5, NDUFB11, ALDH2, ATP5F1D, SCFD1, UAP1, RPS3, HM13, RCN1, CLYBL, TMEM205, HYI, CALR, SRC, RRBP1, DNAJC8, DPP4, DNPH1, EIF2B4, NEBL, TMEM33, PAPSS1, SPCS2, GSR, KPNB1, PYGM, ERP29, IDH3B, AGFG1, RPL15, ACTN1, PRDX2, ITGB1, SEC22B, HINT2, NDUFV2, H1-3, FAM20C, EPB41L1, ECHDC2, SYNE2, DBT, GSTO1, DHRS7, JCHAIN, ELAPOR1, HSP90B1, SLC12A2, CTNND1, CLU, LASP1, NDUFS5, CTNNA1, PMPCA, PCYOX1, PKP3, SNAPIN, ADPRS, SRP72, KHDRBS3, PPP2R1A, GNG12, SUN2, DPYS, SCO1, ETHE1, GSTP1, KCTD14, GOLGA3, NUP93, PPA1, VWA1, SERBP1, COL1A1, TPD52L1, NIT2, EIF3A, DGLUCY, AP1B1, STOML2, DDX5, GLRX, LMAN2, SFPQ, COL4A2, ALAD, DLG3, DCTN4, SLIRP, SNU13, PEBP1, LYPLA2, PPP1R7, NQO2, DNPEP, PSMB1, S100A11, FUBP3, PAFAH1B1, ERMP1, HNRNPH2, NARS1, XPO1, DAD1, GUK1, LARP1, EPHX1, CYB5R1, DHX9, EHD1, CPSF7, VTA1, ECHDC3, SF3A3, KIAA1217, CCT3, GTF2I, HPX, SEC61G, TRAM1, DYNC1LI1, GMPPA, SRP14, ATP5PB, EIF5B, RPS27, ALG5, LAMA4, RPL12, RPL18A, PIP4K2C, RPL37, PDK3, MYH14, CBR1, ADAR, PSMD10, TPM3, PLP2, PACSIN2, GLB1, NSUN2, COG5, PHB1, OXCT1, HSPB1, TRIM72, MAPK1IP1L, LDHB, PGM3, OSBP, FBP1, H6PD, RPN1, SYNE1, PTER, RPL30, DDB1, RPL31, IDH3A, DPP3, RPL24, ETFA, NUP35, H1-0, UNC45A, CISD1, HBB, LAP3, CHDH, MAP2K2, UBA52, LYPLAL1, IVD, RPN2, SOD1, DCD, SCARB2, USO1, IARS1, TMEM263, TM9SF2, ACAD9, CCAR2, CCAR1, MARCKSL1, MAL2, SQSTM1, PSMD5, AIFM1, NDUFB4, SEPTIN7, ATP5F1B, PDHB, ITGB4, VDAC1, CLTB, MDH1, KHDRBS1, CPNE3, PRDX4, RPS3A, KRT7, TWF1, COX5B, GALNT3, ARHGDIB, KRT10, SRP54, YWHAZ, RPS15, BCLAF1, RPL5, AK3, ARF5, ISOC1, AARS1, SDHB, ECI2, OLA1, PARP1, HADHB, THRAP3, CAPZB, LAMB1, SRP68, MATN2, PITPNB, TAGLN, PIK3AP1, COPS6, RPL28, DHRS2, AGA, CST3, SORBS2, RAB3D, CRYZ, ATP5MG, COG2, DBNL, ACLY, RTRAF, LAMC1, EIF4A2, EIF4A3, TJP2, UBA1, AKR7A2, CAPN1, PTMA, HID1, TESC, SORBS1, SH3BGRL2, SRRM2, HIBADH, ANXA4, FUBP1, DKC1, SCAMP1, NUP155, CAPZA2, ATP9A, RBM8A, GDI1, UQCRFS1, ERO1A, SKP1, PRB1, NT5C2, PNKD, RPL6, SP100, SRSF3, HDGF, PPME1, ATIC, GSN, HADHA, XRN2, ARPC2

Column: 41587_2022_1302_MOESM8_ESM.xlsx-ANOVA_significant-Genes
Caption: cells. Scale bar, 20 μm b, Automated LMD of whole cells and nuclei into 38**4**  Proteins differentially regulated across nucleus classes based on ANOVA analysis with a permutation-based FDR < 0.05
Genes (468): FTSJ3, LDHB, PPP3R1, SSRP1, PRDX1, ATL1, RPS7, NUSAP1, GFM1, DDOST, CCND2, EXOSC6, GLS, ANXA5, GTF2B, HLTF, SP100, PDXDC1, NUF2, DHRS2, MKI67, HNRNPA3, DDX27, HSPA9, EIF3H, POP7, H4C16, STOML2, DDX21, SNRPA, KPNA2, RPN1, ATP1A1, HNRNPF, ACTN4, DAZAP1, LRRC59, SNAP29, GPATCH11, CENPF, DHX29, H2BC26, SERPINC1, COPB2, H3-3B, PODXL, CHTF18, EZHIP, PPP1R10, SNRNP70, NUP210, COPA, ACTBL2, TUFM, TCERG1, UBAP2L, RFC2, ESYT1, DDB2, SAMHD1, HSD17B4, NNT, MAP1B, RPS25, CTDSPL2, GMPPB, COL1A1, DARS1, NECTIN2, PNN, WDR12, SUGP2, C11orf98, NOL6, ANLN, SLC7A5, CDC20, MCM4, KIF23, SMTN, GTF3C5, FANCD2, RBM6, POLR2A, XAB2, P3H1, TMED10, MYBBP1A, PABPC4, EIF3B, CDCA8, ATP5F1A, SYNGR2, AK1, UBTF, ENO1, DYNC1H1, NCAPH, FLNA, ITGB1, NUP35, ARL2, UGDH, PPME1, KIF2C, NAMPT, DSN1, RPS3, ORC1, SERBP1, EFTUD2, PDCD11, PRDX5, SND1, CCDC137, LMAN2, MLEC, PBK, SMC2, CKB, ATAD2, NOL8, HSP90B1, KRT8, RNPS1, KIFC1, FHL2, TOMM20, H1-10, DNAJA3, SEPTIN7, SRM, SPTBN1, RRM2B, NOP53, NDUFB3, OIP5, RAN, RRP9, INCENP, NOP2, RSL1D1, IDH3A, CSDE1, NIFK, MYO1C, VDAC1, HSPD1, TIMELESS, PAPSS2, UBR7, ARFGAP1, DDB1, SPTAN1, S100A10, ATP5PO, TLN1, TFRC, CHCHD3, MTHFD1, CLP1, RAB11B, KDM2A, RPS19, PCMT1, AGPS, BMS1, ARHGEF2, NOP58, PRDX4, MTPN, DDX52, VDAC3, DHX36, PPIB, PALLD, RBM7, TCEA1, IQGAP1, IRF2BP1, RAB6A, SLX4, SMC1B, SEPTIN2, NCAPD2, EXOSC4, PABPC1, AP2A1, IRF2BPL, TXNDC17, APOE, XRCC5, RPS4X, MAK16, LRPPRC, B3GAT3, MRPL44, NPM1, SRSF7, DDX18, NCKAP1, COX6C, SSR1, H2BC12, HEATR1, GTF2E2, SGPL1, MTREX, WDHD1, MACROH2A1, RPS8, NME1, CEBPZ, CAP1, GOT2, TXNDC5, GALNT2, NRDC, COL12A1, CAPZA1, PAPSS1, HADHA, DHCR7, USP36, FDXR, ATP5ME, SMC3, ACAT1, MDC1, NAE1, FLG, SMU1, HSPA5, LMNA, FYTTD1, IKBIP, CCAR2, UQCRC2, STMN1, PWWP2A, GAR1, HSPE1, MEPCE, CFDP1, GTF2I, TOP2A, MYH9, PCNA, DIS3, EIF3F, UTP6, THRAP3, USP42, HSDL2, G6PD, TOP3A, YES1, CORO1C, MCM3, H1-2, CHD4, RACGAP1, MAD2L1, OCIAD1, EXOSC10, POLR1C, KIF22, SART1, KLC2, ARGLU1, PGD, TP53BP1, H2AC21, FUBP1, DRAP1, APEX1, ATP6V1A, ANXA2, PDIA3, C19orf53, P4HB, PAICS, PDLIM4, MOV10, UBA1, COPB1, M6PR, XPO5, DUS3L, GPATCH4, RPLP0, TUBB6, TKT, RAB35, NSUN2, CKAP4, HAT1, CMAS, NNMT, MRPL45, SIN3A, H1-0, GTF3C1, CS, RRM2, POLR2K, SNRPA1, PRIM1, ITGA3, DDX54, SHCBP1, FASN, HK1, RAC1, UTP18, FAM50A, ADNP, ATP5F1B, NR2C2, CSTF1, HIP1R, DNTTIP2, RRP1B, FDFT1, NFIB, GPHN, DKC1, NONO, MRPL46, DHX9, PPP1R21, MCM7, CTPS1, MSN, IFI16, PARP1, CCT5, PSIP1, PNO1, PRRC2A, DDX3X, FLNC, SUPT16H, SMC4, CLTC, ARPC4, PSPC1, SNRNP27, CPSF1, SMARCD1, U2AF2, PGRMC1, AIMP1, AGK, RRBP1, ARVCF, CDC73, MCM5, H2AX, RPS11, RBM12, CMTM6, PHB2, MYL6, NRF1, SFPQ, TERF2, HADHB, USP39, PPIE, YBX1, OAT, HMGCS1, SNU13, PES1, PHB1, TIMCC, TK1, IARS1, CMBL, MORF4L2, ADSL, UTP20, GTF2H4, SEC24C, ECT2, MAGED2, DUSP3, EEF1D, DDX5, KRT18, H1-1, WDR46, WDR18, PRKAA1, AHNAK, UBE4A, NUCLEOLIN, VIM, MCM2, TMEM97, DIABLO, EIF3L, AGL, IMPDH2, RECQL, NOMO1, CEP76, CUL4B, CCN1, XRCC6, ATP5F1C, DNMT1, CTNNA1, SEPTIN9, METTL1, FARSB, PHGDH, PPP1R13L, MDH2, ACSL3, DDX1, POLR2H, RBM28, DDX47, ACTN1, ACAA2, PRKDC, CDK11B, RRP12, POLR3A, CDH2, SRRT, AURKB, PFDN2, VDAC2, ATAD3A, RBMXL1, SMARCA2, TPM2, BAZ2A, EIF4G2, RRS1, NCBP3, ACLY, ARCN1, RNMT, ADAR, TPX2, MBD3, EIF3G, COPG1, NOC4L, DIAPH1, P4HA2, RPS6, NES, DHX15, PLEC, TUBA4A, RPS9, NOP14, MCM6, SF3B1, DLAT, IGF2R, EXOC5, NCAPG
